Paper: PMC12215607
Gene lists read by software from the paper's tables and supplementary files (Rummagene). Names were converted to human gene symbols, whatever the organism studied; row order is not kept.

Column: OncolRes-33-61978.nxml-Table_1-Target_genes_mouse
Genes (18): PCNA IL7 IL16 SYK MMP9 MMP2 IL15 NFKB1 IL23A LYN IL32 JAK3 LCK IL1A FER IL11 IL27 IL26

Column: OncolRes-33-61978.nxml-Table_2-TLR; OncolRes-33-61978.nxml-Table_5-Unnamed_0
Genes (10): IL7 IL15 IL1A IL4 IL11 IL23A IL32 IL26 IL27 IL16

Column: OncolRes-33-61978.nxml-Table_4-Key_TF
Genes (9): IL23A IL7 RELA MYB IL15 JUN NFKB1 HOXA10 IL4
